Paper: PMC11323526
Gene lists read by software from the paper's tables and supplementary files (Rummagene). Names were converted to human gene symbols, whatever the organism studied; row order is not kept.

Column: RA-014-D4RA04957H-s001.pdf-0-Hydrocarbons
Genes (5): C7, C4A, C6, C12orf57, C5
